Paper: PMC3712669
Gene lists read by software from the paper's tables and supplementary files (Rummagene). Names were converted to human gene symbols, whatever the organism studied; row order is not kept.

Column: mv-v19-1471.nxml--Gene
Caption: of <0.001, 0.05, 0.01, <0.001, and <0.001, respectively associated with POAG overall among women (**Table 2**)  Gene significance within the estrogen pathway among women, subdivided by intraocular pressure at the time of glaucoma diagnosisHSD11B1HSD3B1CYP1B1SULT1E1UGT2B11SRD5A1ESR1AKR1D1CYP3A4CYP11B1HSD17B3AKR1C4CYP17A1ESR2CYP11A1CYP19A1CYP1A1CYP1A2HSD17B1SULT2B1COMTARSDSTS
Genes (23): UGT2B11 SRD5A1 ARSD SULT1E1 CYP1A1 HSD3B1 CYP3A4 STS SULT2B1 HSD17B1 HSD17B3 CYP11B1 CYP11A1 CYP19A1 CYP1B1 CYP1A2 COMT HSD11B1 ESR2 CYP17A1 AKR1C4 AKR1D1 ESR1
